Paper: PMC6345344
Gene lists read by software from the paper's tables and supplementary files (Rummagene). Names were converted to human gene symbols, whatever the organism studied; row order is not kept.

Column: Table_1.DOCX-5-Gene_name
Caption: a cross sectional manner, and informed consent was sought with Research Ethics Committee approval REC**1**  Click here for additional data file
Genes (21): AR, BST2, CCL2, CYRIB, DDX41, ESR1, ESR2, G6PD, IFIH1, IFIT1, IRF5, IRF7, ISG15, MAVS, MX1, PGR, RO60, SDHA, TLR7, TLR9, TNFSF10
